Gene lists read by software from the paper's tables and supplementary files (Rummagene). Names were converted to human gene symbols, whatever the organism studied; row order is not kept.

Genes (8): BCL2 CAT GAPDH IL6 PTGS2 SOD1 TJP1 TXNIP
Column: toxins-17-00241.nxml-Table_1-Gene

Paper: PMC12115957
